Paper: PMC8208829
Source: Rummagene, which extracts columns of genes from supplementary tables. Genes are given as human symbols even where the study used another organism, and not in the table's order.

Column: 11233_2021_Article_9071.nxml--Hyp
Caption: Table **5**  Hypothesis testing resultsH1.1H1.2H1.3H1.4H1.5H1.6H1.7H1.8H1.9H1.10H1.11H1.12H2
Genes (10): H1-3 H1-2 H1-5 H1-10 H1-7 H1-8 H1-4 H1-1 RLN2 H1-6
